Paper: PMC9161782
Source: Rummagene, which extracts columns of genes from supplementary tables. Genes are given as human symbols even where the study used another organism, and not in the table's order.

Column: fimmu-13-874255.nxml--Target
Caption: previous cycles using the BOND standard heat-induced epitope retrieval step ( Figure S1 , **Table 1**)  Antibodies used in mIHCCD45CD20CSF1RCD68KI67CD3CD8CD163FOXP3CD1C
Genes (7): CD163, CD1C, CD68, CD8A, CSF1R, FOXP3, PTPRC
